Gene lists read by software from the paper's tables and supplementary files (Rummagene). Names were converted to human gene symbols, whatever the organism studied; row order is not kept.

Genes (18): CPB2 F2 F5 FGG KRT14 MC1R NGF PLAT PLAU PLAUR PLG PROC PRX SERPINB2 SERPINC1 SERPINE1 SERPINF2 TGM5
Column: nihms-2125792.nxml-Table_1-Gene

Paper: PMC12674166
